Source: Rummagene, which extracts columns of genes from supplementary tables. Genes are given as human symbols even where the study used another organism, and not in the table's order.

Genes (19): CSRP3, TTN, CRYAB, JUP, ABCC9, DTNA, PKP2, LDB3, MYBPC3, LAMA4, RYR2, TPM1, CASQ2, DSC2, DSP, MYLK2, MYH6, ANKRD1, NEXN
Column: Table_1.DOCX-0-Mutated_Gene
Caption: pathogenic/likely pathogenic variants is presented in Table 3, the VUS's are presented in the **Supplementary Table**  Click here for additional data file

Paper: PMC8788946
